Source: Rummagene, which extracts columns of genes from supplementary tables. Genes are given as human symbols even where the study used another organism, and not in the table's order.

Genes (28): AFDN AHNAK2 ATP8B1 CNN2 COL6A3 DAP3 DDX11 HOXA4 KIF1A LAMA5 LATS1 LETMD1 MYLK PCMTD1 PHC1 PHF20 PHF8 PMP22 PRSS3 PTPN12 QSER1 RETSAT SLMAP TNKS UGGT2 USP7 ZDHHC18 ZFP64
Column: fimmu-10-01832.nxml--Gene
Caption: values were considered for prioritization; neoantigens matching exactly WT counterparts in ipMSDB were prioritized (**Table 1**)  Basic clinical information and detailed information about the 10 optimally designed long peptides for each patientUSP7HOXA4PRSS3AHNAK2MST1LMLLT4PCMTD1LATS1MYLKDAP3RETSATLETMD1PHF20SLMAPKIF1ACOL6A3UGGT2PTPN12ATP8B1TNKSPMP22PHF8PHC1CNN2ZFP64DDX11QSER1ZDHHC18LAMA5

Paper: PMC6694698
